Paper: PMC13785517
Gene lists read by software from the paper's tables and supplementary files (Rummagene). Names were converted to human gene symbols, whatever the organism studied; row order is not kept.

Column: v1.xml-Table_3-Gene_name
Genes (10): ACTB CLDN1 GAPDH IL10 IL1B IL22 LITAF MUC2 OCLN TJP1
